Source: Rummagene, which extracts columns of genes from supplementary tables. Genes are given as human symbols even where the study used another organism, and not in the table's order.

Genes (15): P2RX1 P2RX2 P2RX3 P2RX4 P2RX5 P2RX6 P2RX7 P2RY1 P2RY11 P2RY12 P2RY13 P2RY14 P2RY2 P2RY4 P2RY6
Column: v1.xml-Table_1-Receptor

Paper: PMC4209705
